Paper: PMC9204375
Source: Rummagene, which extracts columns of genes from supplementary tables. Genes are given as human symbols even where the study used another organism, and not in the table's order.

Column: 13578_2022_Article_830.nxml--Gene
Caption: to public health in sub-Saharan Africa, where more than 90% of cases occur. In 20**1**  A description and main sources of the malaria defense gene variants analyzedHBBHBAG6PDCR-1FYABOATP2B4GYPIL12-RB2
Genes (7): ABO, ATP2B4, CRIPTO, G6PD, GYPB, HBB, SCN2A
